Paper: PMC10044402
Source: Rummagene, which extracts columns of genes from supplementary tables. Genes are given as human symbols even where the study used another organism, and not in the table's order.

Column: animals-13-00979.nxml--Human_ORs
Caption: amino acid sequence identity, indicating that these OR genes may have similar olfactory specificity (**Table 3**)  Potential associations between Ursidae OR gene clusters and odorant recognitionAILOR1A1OR1A2OR1D2OR1E3OR1G1OR2A25OR2AG1OR2B11OR2C1OR2J2OR2J3OR2M7OR2W1OR3A1OR4D6OR4D9OR4Q3OR5A1OR5A2OR5AN1OR5D18OR5K1OR5P3OR6P1OR7C1OR7D4OR8B3OR8D1OR8K3OR10A6OR10G3OR10G4OR10G7OR10G9OR10J5OR11A1OR11H4OR11H6OR11H7POR51E1OR51E2OR51L1OR52D1OR56A1OR56A4OR56A5
Genes (45): OR10A6 OR10G3 OR10G4 OR10G7 OR10G9 OR10J5 OR11A1 OR11H4 OR11H6 OR11H7 OR1A1 OR1A2 OR1D2 OR1G1 OR2A25 OR2AG1 OR2B11 OR2C1 OR2J2 OR2J3 OR2M7 OR2W1 OR3A1 OR4D6 OR4D9 OR4Q3 OR51E1 OR51E2 OR51L1 OR52D1 OR56A1 OR56A4 OR56A5 OR5A1 OR5A2 OR5AN1 OR5D18 OR5K1 OR5P3 OR6P1 OR7C1 OR7D4 OR8B3 OR8D1 OR8K3
